Source: Rummagene, which extracts columns of genes from supplementary tables. Genes are given as human symbols even where the study used another organism, and not in the table's order.

Genes (8): ADIRF CYB561D2 H2AC7 H2BC13 HOXA10 NXNL1 PPP1R35 TMEM115
Column: pgen.1007687.s003.xlsx-Oct1-Input_Fdr20-Unnamed_43
Caption: S2 Table. Profiling likely target genes near these peaks (<20 kb) identified 847 genes (**S3 Table**)  Nearest genes to Oct1 ChIPseq peaks using Fdr cutoff 20/distance cutoff of 20kb.(XLSX)  Click here for additional data file

Paper: PMC6522070
